Source: Rummagene, which extracts columns of genes from supplementary tables. Genes are given as human symbols even where the study used another organism, and not in the table's order.

Genes (8): GAA GGT1 GLS GLYAT GUCY2C MPG QPCT SFXN1
Column: RPS-15-144.nxml--Unnamed_4
Caption: the third position of the codons of the optimized hIFN-β sequence was also increased (**Table 2**)  Coding sequences for the wild-type (A) and codon-optimized (B) hIFN-β. The Gs and Cs in the third codon positions are boldedGCTAACAAGGACCAGTGGGAAAGAAGTTTTGCCGAGAGGTCCTTC

Genes (9): AGT ATM GAA GUCY2C MPG QPCT SERPINA1 SFXN1 TGM2
Column: RPS-15-144.nxml--Unnamed_5

Genes (8): AGA AGT GAA GLS GUCY2C MPG QPCT SFXN1
Column: RPS-15-144.nxml--Unnamed_10

Paper: PMC7306247
